Paper: PMC11639192
Source: Rummagene, which extracts columns of genes from supplementary tables. Genes are given as human symbols even where the study used another organism, and not in the table's order.

Column: vbae163.nxml-Table_4-Gene_name
Genes (32): NAT10, MDH2, ELP4, CFAP107, DTHD1, SLC30A6, CTSH, MYO3A, C14orf119, PCDHGA1, DNM1L, IRF7, SACK1A, LIG4, OXGR1, BTD, ABCF1, CSGALNACT2, MTO1, IL17RC, DNM1, CDK11B, NAAA, PEX10, HUS1, SLC7A7, RECQL, CD14, NOL8, MATN3, CCSER2, FLVCR2
